Paper: PMC8341662
Source: Rummagene, which extracts columns of genes from supplementary tables. Genes are given as human symbols even where the study used another organism, and not in the table's order.

Column: pgen.1009686.s007.xlsx-Figure_5-Unnamed_7
Caption: was considered statistically significant. All numerical data underlying graphs or statistics are provided in **S6 Table**  All numerical data underlying graphs or statistics.(XLSX)  Click here for additional data file
Genes (6): KRT14, FLG, KRT10, KRT5, KRT1, IVL

Column: pgen.1009686.s004.xlsx-HaCaT-symbol
Caption: replicates was >2-fold as great as that for the control samples (Fig 7A and **S3 Table**)  iBAQ values for TUBL binding proteins identified in HaCaT cells and NHEKs.(XLSX)  Click here for additional data file
Genes (830): CDSN, PTCD1, CDC42, DSC3, ABCB7, DDX17, CPNE2, GPRC5A, BLOC1S2, TRMT61B, KRT13, PFKFB2, DDI2, CNP, BLMH, PRDX6, ANXA11, PFKP, RBBP7, ATP5MF, TICAM2, NARS2, HDHD5, ZRANB1, PDIA4, PGD, SUPT16H, MRPL27, ACOT9, ESYT1, IFITM1, PDLIM1, PLS3, DNPEP, ACSS3, MOB2, AHCY, NUDCD1, MRPL44, ACSL4, PPP2R2A, IQGAP1, SERPINB7, XRCC6, SUCLG1, PRDX2, DGLUCY, MYH9, MRPL19, PAK2, SBSN, OAT, NAP1L1, UBA52, RPLP0, PSMD3, CPOX, PSMC2, TUBB3, CCT4, UGDH, PWWP2A, JCHAIN, DHCR7, SERBP1, CAPZA1, GADD45GIP1, CTSD, MBOAT7, SUPV3L1, MCCC1, PLAA, NNT, PPP2R1A, SLC44A2, ALDOA, DECR1, FH, ACAP2, MCM5, MDH2, SPRR2E, KIF5B, MYOF, TPP2, DLD, SNX5, SSBP1, SYCP1, SOD1, PLOD1, SWAP70, IMPDH1, ENO1, PRKAR1A, YARS1, TUFM, NPLOC4, ECM1, SARS2, TGM3, HAL, PTCD3, MARS2, DNAJC19, RPN1, CARS2, PITRM1, MRPL18, ALDH4A1, DDX60, YWHAE, EIF2S2, SDHB, UBXN4, MRPL49, FAR1, PC, MRPL54, FKBP1A, FASTKD4, ACMSD, GRPEL1, TPM3, PGK1, CAT, MCM2, TUBB, ECH1, LIMA1, ALAS1, ACTN4, USP15, ACTR2, G3BP1, CDK5RAP2, IVNS1ABP, ABHD10, ATP2A2, TUBA4A, USP5, TOMM70, EEF1D, PSME3, PRDX5, HNRNPA1, OXCT1, NUCB1, NSF, VCP, SPIN1, MRPL12, KRT7, SERPINB3, ACTB, SLC27A3, HSPH1, MRPL1, DDAH2, PPA2, WDR77, PACSIN3, PMPCA, FLNB, CAPZB, A2ML1, ZNF57, MGME1, RPS3, MRPS9, SNAPIN, EIF3B, STK38L, ALDH1B1, IGSF3, TFRC, CPNE3, PRDX3, MRPS18B, PPIB, IARS2, FAF2, KRT2, LBR, MYL6, SLC25A12, MCM7, NIBAN1, KRT17, CCT8, RANBP1, SYNCRIP, IL36G, FAT2, RDH11, DDOST, SCD, KRT8, PPIF, SP2, CCT6A, ACAD8, GSTK1, CTNNA1, NIBAN2, LARS2, FMC1, POLG2, MTHFD1L, ARHGDIA, EIF3D, CTNND1, RRAS2, COQ8B, ARCN1, ACSL3, TXN, ZC3HAV1, SUGT1, LAMB3, P4HB, WARS1, EIF3F, STK38, CHCHD2, GCLM, CLIC1, YWHAZ, HSPA5, HARS1, PKP3, MTMR14, CD2BP2, PKM, ECI1, CTPS1, MMP14, JUP, SNX6, RANGAP1, IPO5, GAPDH, LRPPRC, DDX3X, ABCB10, CS, KRT16, KLK5, ST13, FAHD1, ERP44, FAM120A, PRSS1, FARSB, PPP1R3D, TOMM34, PMPCB, FLNA, HYOU1, YWHAB, HSPA2, TRIM25, TFAM, SH3GL2, RAB5C, ATP6V1H, RALA, SLC39A7, CMAS, GNAI3, R3HDM1, MARCKS, LRRC47, PKP1, BCL2L10, COA3, THRAP3, MRPS30, IFIT2, LGALS3, NDE1, ETHE1, AZGP1, MRPS28, SLC30A9, ALDH2, SOX30, PNPT1, PAICS, GSPT1, PITPNB, NDUFS3, DNAJA2, ARFIP1, ACTR3, KPNB1, CYCS, PTS, PIP, TAP1, GSN, ADSL, PLOD3, SND1, VDAC2, MRPL11, GNAI2, MRPS21, S100A7, TUBA1C, ATP5F1A, PHB2, HRNR, HSP90AB1, KRT3, EIF3G, RARS1, PPP1CB, EIF2S1, MLEC, DAP3, CCT3, SERPINA12, EHD2, ROCK1, MYCBP, DST, WDR1, HSD17B8, GDI2, NDUFS1, SDHA, ALDH6A1, LMNA, PSMD11, ALDH18A1, MYO1C, HSPA6, SLC25A22, MCAT, PPIA, SNX1, HSPD1, PSMA4, SLPI, PSMA6, GPT2, RBM10, CREG1, IGSF8, PEX14, CALM3, PRSS3, KRT5, PRMT1, DARS1, ERLIN1, SRP68, PCCB, NUDC, TGM1, RAB6B, EIF3J, DSTN, NLN, TJP1, GARS1, AARS1, APMAP, HNRNPF, SRP72, RPS8, EIF3E, GRSF1, PTPMT1, PHKB, SFN, COX5A, B2M, SFXN3, MIF, ARPC1B, CCT5, FLG2, ERH, ATP5F1C, KRT78, PHGDH, KRT6A, HSD17B10, RNH1, ETFB, NDUFV1, PSMB6, TXNL1, CTTN, FKBP4, PSMA7, PDIA3, NFS1, CPT1A, DLST, PPP1CA, ATXN10, ACBD3, GOT2, GPSM1, MAPRE1, DCD, RACK1, PSMD2, TRAP1, LAP3, NIPSNAP2, PCCA, RAB11A, TKT, SLC3A2, AARS2, MRPL48, NHERF1, HTATSF1, EEF1A1, MT-CO2, NDUFB3, PFN1, FERMT1, SLAIN2, EIF2S3, PPM1B, GATAD2A, MRPS27, MRPL39, LDHB, HNRNPH1, DPP7, YWHAQ, CD9, KIF26B, LYZ, VCL, TACSTD2, PRDX1, PHB1, TRIM21, RNPEP, IRF6, FASTKD2, PSMC3, TPI1, LDHA, TGM5, SYNE2, HSP90AA1, DCTN1, ABCD3, RARS2, LSR, NACA, AIFM1, CFL1, ANO3, KLK7, GSDMA, KRT1, MCM3, ANXA2, TREX2, SFXN1, PLXNB2, PIGR, TARS2, CORO1B, LORICRIN, KRT9, GFM1, PPM1G, SLIRP, ISCA2, GGCT, LASP1, DNAJC10, FASN, PTPN1, TCP1, EIF3I, DCTN2, EEF1G, MRPL53, RAB7A, MYH14, LTF, PSMC6, FSCN1, TRMT10C, ARG1, HPRT1, ATP5PD, IMPA2, STARD10, EHD1, ATP5F1B, IDE, TMPRSS13, ARPC5, KRT72, S100A9, EIF5, HK1, ATP6V1B2, CCT7, CKMT1B, ACAD9, KRT79, NDUFB4, MS4A10, SRRT, HNRNPK, GNB4, HSPA1B, ACADSB, ATP2B3, PARK7, TMEM223, MSN, BASP1, RBBP4, ALDH7A1, ATP5PB, SLC1A5, PLS1, CLPX, PDIA6, SLC25A3, STXBP2, PGAM5, SNRPD3, AKAP10, PSMD12, P4HA1, EEF1E1, PDPR, HSPA4, MAT2A, EFNB1, SHC1, RAB14, ALOX12B, IFIT3, EZR, SLK, NDUFS8, CAMSAP3, POLDIP2, RPSA, PSMC1, GANAB, CDK1, SPRR4, KRT6B, LAD1, CASP14, ARHGAP1, EIF4A1, CAP1, SQOR, GCDH, ALDH1A3, LPCAT2, EMD, GFM2, MRPS22, LCN1, GPI, ITGA3, COASY, SLC25A11, SET, DSC1, SYNE1, PYGB, SPINDOC, LGALS3BP, JAK1, HBB, UBA1, CSE1L, COPB2, CAPZA2, S100A16, SELENOO, GSS, EIF4B, FASTKD5, KRT6C, UQCRC2, HLA-B, OTUD4, KRT4, MYL12A, PRMT5, ANXA1, ATP5F1D, PABPN1, SPTAN1, LETM1, PABPC1, TMEM109, PCK2, TSLIG1, MCM6, AGPS, AHNAK, FABP5, RPN2, TXNDC17, SPTLC1, PCDHB4, CCT2, IVD, MIPEP, SPRING1, NPEPPS, HADHA, SLC7A5, MRPL43, RAB2A, CYC1, OPA1, KRT23, MRPL58, DNAJA3, YWHAH, CPSF6, LGALS7B, SERPINB12, VWA8, PSMB3, CHCHD3, HIBCH, HSPA8, DSG1, ATP2C1, RNASE7, TBC1D15, TMOD3, KLC2, NDUFA5, GMPS, MTHFD1, PSMB2, EEF2, GTPBP6, SNX2, TUBB6, TOR1AIP1, LACTB, RAB1B, H1-4, RPS18, CUX1, POF1B, RUVBL2, RUVBL1, TAGLN2, GBP1, G6PD, SERPINH1, FLG, ATAD3A, L2HGDH, IMPDH2, PDHX, KARS1, ATP5MG, PFKFB3, MRM3, DHX38, PRORP, DYNC1H1, APOD, FDXR, FICD, PCNA, TRIM28, NAGK, HSDL2, EHD4, SCYL2, MOB1A, PSMB5, MMUT, ITGB4, UBXN7, MCM4, RBM12, EPPK1, XPNPEP3, DARS2, FMNL2, RPS3A, MCCC2, C1QBP, STIP1, MRM1, MAPK6, SPTBN1, COX6C, PTPN14, BAIAP2L1, SPRR1A, KRT80, YWHAG, THNSL1, DBNL, IDH3A, ACTG1, PRKCSH, SMPD2, YARS2, PRPF31, AKT2, ATP5PO, MTO1, HADH, BARX2, DSP, CORO2A, RAB21, AFG3L2, EIF3H, PSMD4, CACYBP, ACSF2, XRCC5, DEFA3, CST6, TXNDC5, TUBB4B, ODR4, CORO1C, ATPAF2, KRT77, ALB, USP14, DDX39A, YME1L1, ALDH3A2, VPS35, MRPS7, SSB, EARS2, OGDH, PDP1, HSP90B1, AKR7L, DMD, KPRP, KPLCE, TIMM44, MVP, SAMHD1, HSPA9, SPRR1B, DLAT, EPB41L1, SVIL, MYO1D, MRPL47, EGFR, EIF3A, NT5C2, NDUFAF7, DNAJC7, RAN, SLC25A13, MRPL4, SUCLA2, CPT2, UQCRC1, S100A8, PDE12, KRT10, ITGB1, ANGPTL4, DNAJB11, ZC3H12B, EIF3C, ACTBL2, ETFA, CALML3, EIF3L, CSTA, STAT3, CBFB, HADHB, SLC25A5, SHMT2, HSPB1, PPIL4, MRPS23, GLUD1, ACAD10, ADRM1, PDGFA, PLEC, HIBADH, IPO8, DBT, KRT14, TSFM, GLS, UQCRFS1, CDC37, CALR, EEF1B2, CALML5, TWNK, SUCLG2, IMMT, DMKN, ACADVL, CAPN1, ACTN1, ACAT1, NCCRP1, CDK5RAP1, CALU, ATP1A1, SLC25A6

Column: pgen.1009686.s004.xlsx-NHEKs-symbol
Genes (677): SEC22B, DOT1L, CAP1, CRCT1, LDLR, YARS2, KRT5, PHAF1, PRDX6, EEF1A1, VDAC2, GAPDH, PSMD4, EPPK1, IGFBP2, CCT2, DIABLO, L2HGDH, GSS, TAGLN2, EIF4B, TXNDC5, GGCT, ERLIN1, PDHX, LAP3, DUSP4, SEL1L, ADRM1, RPN2, RPLP0, TTC28, SNRPE, ALAD, NUCB1, CALML5, CLPX, IMPDH2, HIBCH, HNRNPK, EHD2, KRT31, SLC25A11, GLUL, PDE12, IDH1, MRPL10, LCE3D, S100A16, MRPL50, DAP3, PLEC, UBA52, HADHB, PHB1, TKT, SSBP1, CAPZA1, ATAD3A, DSTN, GIGYF2, RNASE7, DEK, GBA1, GPSM1, PSMC5, PCDHB2, IDE, LMNA, LAMB3, ANXA4, STOML2, CALML3, LGALS7B, TARS2, ACTN1, SLC25A3, KRT17, KLK5, OXCT1, SEMG2, DHX30, FASN, PSMC1, PKM, YME1L1, PPL, THRAP3, APEH, ITGB1, TMX1, SDHA, PSMA3, SDHB, PSMD2, MIPEP, GDA, LOC100653049, TGM1, HSD17B10, EIF3F, KLK7, FSCN1, ZNF740, MAGEF1, GSTK1, KATNAL2, EIF3E, ECM1, APRT, HSPB1, DNAJA2, PMPCA, ATP5F1B, RUVBL1, PRKCSH, ANXA2, FLG, ANGPTL4, HIBADH, GADD45GIP1, GFM1, UQCRC1, MRPS18B, CAPZA2, CDC42, PDHA1, LORICRIN, S100A14, HSP90B1, PSMA6, BKGD, SLC25A24, SSR1, ANXA1, NDUFB10, RAB11A, HSPA1B, MTERF4, KRT23, ERAL1, KRT7, SERPINH1, RBM10, EIF2S3, YWHAZ, KRT6C, ATP5F1A, ALDH2, PSMB5, TSFM, GCDH, GRB14, PGD, SLPI, IFITM1, TUT4, EEF2, HSPA8, HSP90AA1, EEF1E1, PSMB3, CAT, DARS1, AZGP1, IQGAP1, IFIT1, NADK2, RAB7A, TGM3, PSMC2, PRDX3, ACADVL, RPSA, MSN, HABP2, GLUD1, SUCLA2, RAB5A, DCD, RAP1GDS1, MRPS7, MYO1C, NDUFS2, SFN, NDUFS3, KRTAP13-4, HBB, ALDH18A1, ERP44, GNAI2, CCT4, RBBP4, PDLIM1, P4HB, ITGA3, ASPRV1, KRT36, EVPL, ALB, NDUFAF4, NDFIP1, SP2, STOM, KRT33B, PUS1, KRT4, TXN, TOMM70, S100A8, WDR77, MOB2, DNAJB11, XPNPEP3, ALOX12B, NSA2, RETSAT, MAT2A, WDR6, CANX, KIF5B, KRT78, JAK1, H4C11, RASGRF2, RPL12, MYO5C, SUGT1, AFG3L2, CARS2, LIMA1, ANXA11, SLIRP, KRT77, CST6, KPLCE, PKP1, ARHGAP1, PFKFB2, FLG2, MRM3, GPI, KRT10, DSC1, C1QBP, GRPEL1, IL37, IMMT, LRPPRC, CS, ACP3, MAPKBP1, DECR1, MYH14, TRMT10C, CRYZ, UBE2V1, GDI2, RTN4, PRDX5, SUCLG2, UQCRC2, TUBA1C, KRT86, ACTR3, WARS1, GOT1, HDHD5, TUFM, OCIAD2, RNF39, CASP14, OAT, SYCP1, LASP1, EIF3H, ME1, ATP5PB, LGALS3BP, EIF3G, HSPA9, DLD, S100A7, PITRM1, LRRC15, SERBP1, GBP1, EHD1, NIPSNAP2, LCN1, SRPRB, ALAS1, ERVMER34-1, OTUD4, PSMB1, SEC22C, EFNB1, TMOD3, EHD4, MRPL12, PLSCR1, DCTN2, HAL, ALDOA, DDX3Y, TEX11, PDPR, PTPN1, PEPD, CAMK2D, CSTA, NDUFV1, SPTBN1, RPN1, CALR, DMD, AHNAK, MANF, RGS1, GSTP1, EIF3A, PRMT1, NSF, CTNNA1, PNPT1, VPS35, ATP5PO, EIF3I, FAF2, VWA8, IRF6, PGAM5, MAL2, EIF4A1, BLMH, RO60, ZC3H12B, PDP1, ARPC4, ECH1, TGM5, DBT, PEX14, EEF1D, SARS2, CTTN, KRT80, EIF3B, HSPA6, PRMT5, RGS8, PFKFB3, DDX60, ACOT9, ACSF2, VCP, EIF2S1, DNAJC3, CCT6A, EIF3D, ETHE1, CCT8, WDR20, KRT1, TYMP, HLA-B, MESD, NFS1, PCK2, PRSS3, CTNNB1, ST13, TRMT1L, PSMA5, LETM1, SCYL2, PRDX1, RAB21, SERPINB4, MFSD6, MYL12A, CAV1, KRT84, MYL6, CPA4, POLDIP2, GRSF1, FGD1, TWF1, SHMT2, PC, VCL, EIF3C, KRT6B, RAB14, CBFA2T2, TRIM21, TRAP1, PSMC6, LARS2, ARPC1B, SPRR1B, RAB18, DMKN, FABP5, LAD1, SPTAN1, ATP2A2, BARX2, CCT3, SNRPD3, SNX1, SNX13, KRTAP13-2, PMPCB, ACADSB, MIER1, LDHA, FKBP4, DST, PSMA7, EIF3L, CLIC1, ALDH4A1, CTSV, TMPRSS13, SEMG1, TIMM50, ARPC2, SPRR2D, DBN1, SERPINB5, GSN, NPEPPS, PMFBP1, YWHAG, PCBP1, NACA, NACC2, MRPL1, DSC3, FASTKD4, DPP7, MCM8, CCT7, KLHL12, CMAS, ACTN4, GNB1, ODR4, EMD, KRT14, SFPQ, YWHAQ, DDOST, HSDL2, CAPN1, WDR1, ITM2B, PDIA3, SLC3A1, GLS, STK38, PRCP, GPT, HARS2, IARS2, ARFIP1, MRPS23, RACK1, PLS3, SNX2, CR1, STK38L, ALDH7A1, PRDX2, SPINT2, FLNA, DGLUCY, DCTN1, COL17A1, MYH10, FN1, FH, TIMM44, MRPS22, KARS1, CTSA, KRT16, ATP5F1D, DNAJC10, HLA-A, FICD, TUBB, APP, TMEM109, MRPL48, RNH1, EMC2, MDH2, KRT6A, HSD17B4, CCT5, PPM1B, ACAT1, KRT2, EARS2, TREX2, ASAH1, ARPC5, HADHA, KPRP, DHCR7, SLAIN2, SPTLC1, MYH9, GARS1, ATP5PD, TUBB3, PROSER2, IDH3A, HSPA5, ACTR1A, NCCRP1, KIF14, S100A9, EIF6, MRPL58, TUBB6, HSP90AB1, S100A11, MYL5, SUDS3, PAICS, DAD1, NDUFS1, KRT85, ALDH1B1, HPRT1, ATP1A1, PSMB4, KRTAP11-1, SLC3A2, MTHFD1L, PHB2, NDUFB7, FRY, BCLAF1, PSMA4, PDIA4, SQOR, MSH5, RAB6B, THBS1, ZYX, IFIT3, KRT74, OGDH, POF1B, HSPD1, PYGB, HDX, SERPINB3, PDGFA, PGK1, IFIT2, KRTAP4-6, RHOBTB1, OAS2, SBSN, KRT79, SERPINB12, PLP2, SLC7A5, HRNR, LAMP1, KRTAP9-9, DPYSL3, KRTAP3-2, SLC2A1, PSMD11, KRTAP4-9, ACAD9, IDH2, PPA2, ALDH3A2, PTCD3, KRTAP13-1, NALCN, H2BC21, DLST, KRTAP3-3, MYOF, SERPINA12, MUC19, UBQLNL, TCP1, SELENOO, LTF, GOT2, ARG1, ESYT1, KPNB1, RAB5C, KRT75, TPM4, GFM2, DEFA3, PSMD6, CAPZB, DSP, CTNND1, IVNS1ABP, JUP, PITPNB, CTSD, LMAN1, TMEM250, SMARCB1, RUVBL2, EEF1G, ACTB, PDIA6, ACADM, SPRR1A, CFL1, TUBB4B, PTS, LDHB, SUCLG1, RAG2, GAS2L2, PSMD3, A2ML1, ACSL3, ENO1, CNP, PPIB, CORO1C, LAMC2, ITGB4, MRPS27, RDH11, DSG1, NARS2, ACTG1, TPM3, TEX13C, MVP, AOPEP, TPI1, SLC25A5, ETFA, ACTR2, LAMA3, AARS2, PRSS1, PCYOX1, SET, GGH, PNP, GLRX, CLNS1A, GSDMA, MX1, PSMB6, FKBP5, LYZ, KRT9, SLC25A13, CDSN, NF2, CALU, KRTAP2-2, EZR, FLNB, PPIA

Column: pgen.1009686.s002.xlsx-Up_TUBL_vs_GFP-Unnamed_7
Caption: adjusted p value <0.05 in the cells expressing TUBL compared with the control cells (**S1 Table**)  Differentially expressed genes, including up-regulated and down-regulated genes, in NHEKs infected with a lentivirus encoding TUBL compared with those infected with a lentivirus encoding GFP.(XLSX)  Click here for additional data file
Genes (30): TNFRSF6B, MMP1, POSTN, POU2F2, ENKD1, NTSR1, CSPG4, MT1G, EMP3, GSTM1, HBB, COL22A1, GSTM4, MMP9, FBXO17, PEAR1, ANXA6, ABI3BP, MELTF, VIM, INSYN2B, TMEM200A, CMBL, PCDHA10, NRCAM, TINCR, MMP3, SCG5, RBP1, SLCO2A1

Column: pgen.1009686.s002.xlsx-down_TUBL_vs_GFP-Unnamed_7
Genes (292): PKIB, SGPP2, TTC39A, ACP7, BICDL2, WFDC5, H2BC8, UNC5B, SPRR2A, SMPD3, CLDN7, GLTP, PPL, VASN, RAET1L, FLG2, RNF223, LIPN, NKPD1, H2BC5, RNF222, H4C15, CHAC1, RAET1E, LYNX1-SLURP2, TGM1, FOXN1, CYP4F22, HSPB8, EPB41L3, EEIG1, BIRC3, SLURP2, IL36G, MAFB, H4C8, GGT6, VGLL3, LCE2C, ABCG1, JMJD7-PLA2G4B, ABCA12, LIPH, KLK6, KLK5, H2BC11, PIM1, LCE1B, KRT23, CLDN1, SYNM, IRX3, HSPA6, RNF225, SPTBN5, SPX, GBA1, GDPD3, LCE3D, KLK7, H2AC18, SVIP, HOPX, CAMK1D, SPRR3, H2AC19, LYPD5, KRT1, TMEM80, NFATC2, TMEM79, SPRR1A, H2BC4, DGAT2, PNPLA1, SLPI, LMO7, ALOX12B, LCE1D, GRHL1, RASGEF1B, MACC1, APOB, PLBD1, SERPINB11, ANKRD35, DHRS9, CRABP2, FAM43A, EGR3, SBSN, SDCBP2, RAET1G, H2AC25, ALOXE3, KPRP, SLC28A3, KLK11, SDR9C7, HMOX1, CKB, VSIG10L, STC2, PGLYRP3, GUCY1A1, OVOL1, KRT10, CASZ1, SLC5A1, GBP6, TMPRSS11E, CRYAB, CLDN4, H2AC20, ADM2, NWD2, ANKRD22, LCE1F, KRT24, NCCRP1, STEAP4, EPHB3, BSPRY, SPINK5, IGFL1, DLX3, CALML5, SULT2B1, LIPM, LY6G6C, PPP1R15A, TMEM45A, NDRG4, EPHX3, TMEM125, IVL, CDSN, SORT1, SLC6A14, ESYT3, H4C14, ARG1, KRTDAP, KLF4, PRR9, GDA, CRCT1, PLA2G4F, PLA2G3, DUOXA2, DMKN, CALB2, KLK9, PRSS22, RGS2, CGN, LCE3E, SPINK6, ATF3, SLC15A1, KRT4, ELOVL4, DEFB1, H1-2, HAL, CERS3, GRHL3, GJB6, VGLL1, MAB21L4, RRAD, GSDMA, SEMA4D, FRMPD1, CST6, BNIPL, RHOV, DLX2, LGALSL, ATG9B, PGLYRP4, LYPD3, EVPL, EPHA4, SCNN1A, SERPINB3, FLG, SPRR2E, LCE2B, SCEL, KRT77, PLA2G4E, CYP1B1, KRT34, CEBPA, MARCHF3, POF1B, CYP1A1, MYZAP, BPIFC, ALDH3B2, ACER1, DDAH2, PSORS1C1, EVPLL, RDH12, SLURP1, ULBP1, SPRR2F, NEBL, IGSF22, NCOA7, LOC107983987, NECTIN4, AIF1L, PRDM1, CNFN, NCF2, H2BC21, MAP2, DSG1, TMEM86A, SPNS2, EPHB6, SPRR1B, USP2, MAML3, PLA2G4D, S100A8, PLA2G4B, SPRR5, PCDH1, FAM25A, IGFL2, XKRX, SPRR2D, S100A9, LCE2A, TMPRSS13, ID4, EPS8L1, PLXDC2, SOWAHB, SERPINB4, FRY, DLX5, PLEKHA7, SMIM5, RPTN, CLIC3, TM7SF2, LYNX1, NOD2, HPGD, GAB2, GPAT3, TMPRSS11F, RORA, CYSRT1, MYO5B, DSC1, ATP10B, PCSK6, NDRG2, ZNF750, RNF39, MAL2, TMEM45B, SPRR2B, SCNN1B, ASPRV1, HRNR, OASL, FUT3, LCE1C, MUC15, NLRP10, ENDOU, TIPE3, KRT80, SIPA1L2, RASEF, ADGRL2, OCLN, IL36RN, SPRR2G, EEF1A2, LCE1A, ADAP2, METRNL, ELMOD1, AZGP1
